Paper: PMC10680284
Source: Rummagene, which extracts columns of genes from supplementary tables. Genes are given as human symbols even where the study used another organism, and not in the table's order.

Column: 13046_2023_2887_MOESM1_ESM.docx-1-Genes
Caption: adjacent normal tissues (ANT). The results demonstrated that 20 circRNAs were differentially expressed, including **1**  Additional file 1:Figure S1.Circ_0009092 was a single-stranded covalently closed RNA molecules. (A) The expression of circ_0009092 was detected by qRT-PCR in RNA extracts from several CRC cell lines as well as normal cell line. GAPDH was used for qRT-PCR normalization. (B) qRT-PCR analysis of the expression of circ_0009092 and OGDH mRNA after treatment with RNase R in Lovo cells. (C) The presence of circ_0009092 was validated in CRC cell lines by qRT-PCR. Divergent primers amplified circ_0009092 in cDNA but not in genomic DNA. GAPDH was used for negative control. (D) ROC curves showing predictability using circ_0009092 (AUC=0.7944). Statistical analysis between two groups was conducted using two-tailed t-test. Error bars, SD.Figure S2.Identification analysis of miR-665 in CRC samples. (A) FISH detection of circ_0009092 and miR-665 in CRC tumor and ANT. Nuclei were stained with DAPI. Scale bar, 50μm.Figure S3.Circ_0009092 inhibited CRC cell progression by targeting miR-665. (A) EdU assays were utilized to detect the viability and proliferation of Lovo and HCT-116 cells. (B) The colony formation activity of HCT116 and Lovo cells evaluated. (C) Wound healing assay were used to detect the migration of Lovo and HCT-116 cells. The migration (D) and invasion (E) ability of CRC cells were detected by transwell assays. Statistical analysis between two groups was performed using two-tailed t-test. One-way ANOVA statistical tests were adopted for more than two groups. Data are the means ± SD of three experiments. *P< 0.05, **P< 0.01, ***P< 0.001.Figure S4.Circ_0009092/miR-665 regulated NLK expression in CRC cells. (A) qRT-PCR analysis of the predicted target gene expression in CRC cells. GAPDH was used for qRT-PCR normalization. (B) The correlation between NLK and circ_0009092 (n= 80). (C) Dual-luciferase reporter assays of HCT-116 cells transfected with miR-665 mimic, NLK-WT, and NLK-MUT. Data are pooled from three independent experiments. Statistical analysis between two groups was conducted using two-tailed t-test. *P< 0.05, **P< 0.01, ***P< 0.001. ns: no significance. Error bars, SD.Figure S5.The expression distribution of immune score in tumor tissues and normal tissues. The abscissa represents immune cell types, and the ordinate represents the expression distribution of immune score in different groups. (A) Immune cell score heatmap, different colors represent different expression distribution in different samples. (B) The percentage abundance of tumor infiltrating immune cells in each sample. Different colors represent different types of immune cells. The abscissa represents the sample, and the ordinate represents the percentage of immune cell content in a single sample. The statistical difference of two groups was compared through the Wilcox test, significance difference of three groups was tested with Kruskal-Wallis test. *P< 0.0 [...]
Genes (5): OGDH, NLK, CCL2, EIF4A3, GAPDH
